Paper: PMC11660410
Source: Rummagene, which extracts columns of genes from supplementary tables. Genes are given as human symbols even where the study used another organism, and not in the table's order.

Column: KPSB_20_2444311.nxml-Table_1-Compounds
Genes (6): C2, C3, C4A, C5, C6, C7
